Paper: PMC13533763
Gene lists read by software from the paper's tables and supplementary files (Rummagene). Names were converted to human gene symbols, whatever the organism studied; row order is not kept.

Column: Table1.xlsx-Table_S1-Table_1_efferocytosis_related_genes
Genes (167): A2M ABCG1 ACE ACP5 ALDH1A1 ALOX5 APOC1 AQP9 ARHGAP18 ARRDC4 ASPH BASP1 BATF BCL2A1 BHLHE41 C1QA C1QB C1QC C1orf162 C1orf56 C5AR1 CAT CAV1 CCL18 CCL2 CCRL2 CD163 CD300E CD36 CD37 CD52 CD68 CD83 CD93 CFD COLEC12 CSTA CXCL16 CYBB CYP27A1 CYRIA DAB2 DOCK4 DUSP4 EMB EMILIN2 EMP1 EMP3 ENG EPB41L3 EREG FABP4 FABP5 FBP1 FBXO32 FCER1G FCGR3A FCN1 FERMT3 FGR FOSB FPR1 FRMD4A GLDN GLIPR2 GPR65 H1-2 HBEGF HCK HCST IER5L IGFBP2 IL1A IL1B IL3RA IL6 ITGAX ITGB8 JUNB JUND KCTD12 KLF4 LAIR1 LAPTM5 LBH LILRB3 LIPA LST1 LY86 LYZ MARCO MATK MCEMP1 MCOLN1 MITF MMP14 MMP19 MMP9 MNDA MOB3B MRC1 MS4A4A MS4A7 MSR1 NCF2 ODC1 OLR1 OSCAR OTUD1 PAPSS2 PCOLCE2 PDIA4 PDIA6 PDLIM1 PECAM1 PER1 PIK3IP1 PILRA PLAU PLBD1 PMP22 PNPLA6 PPARG PTAFR PTGER4 QKI RBP4 RCAN1 RETN RGCC RGS16 S100A9 S100P SAA1 SAMHD1 SDS SERPING1 SGK1 SH3BP5 SIGLEC1 SIRPA SLA SLC11A1 SLC15A3 SLC16A6 SLC31A2 SLC7A7 SLCO2B1 SMAD7 SOCS3 SPI1 SPP1 STX11 TESC TFF3 THBD THEMIS2 TIMP1 TLR4 TNS3 TTC39C TTYH3 TUBB6 TYROBP VCAN VIM VSIG4

Column: Table2.xlsx-Table2-Gene
Genes (36): A2M ASPH CAT CAV1 CD37 CD52 CD68 CYP27A1 EMP1 EMP3 FBP1 FCN1 FGR GPR65 IER5L ITGAX KCTD12 KLF4 LST1 LY86 MMP14 MNDA MS4A7 OSCAR PCOLCE2 PLAU PLBD1 PPARG RBP4 RGCC S100P SH3BP5 THEMIS2 TIMP1 TTYH3 TUBB6

Column: Table3.xlsx-Table3-Gene; Table4.xlsx-Sheet1-Multicollinearity_details
Genes (12): ASPH CAV1 CD68 IER5L KCTD12 KLF4 OSCAR PCOLCE2 SH3BP5 TIMP1 TTYH3 TUBB6
